Paper: PMC11623952
Source: Rummagene, which extracts columns of genes from supplementary tables. Genes are given as human symbols even where the study used another organism, and not in the table's order.

Column: jciinsight-9-179468-s106.pdf-0-Gene
Genes (39): COPG1, INF2, CKAP5, CAND1, CAMK2D, TNS1, DBN1, DNM2, MACF1, PLA2G4A, FBN1, DNM1L, SEPTIN9, MYO1B, MYO1C, ADD1, FNDC3A, NCAM1, CNTN1, NEXN, CCN2, CYFIP1, PPP1R18, THBS1, CTNND1, ABCF1, EPB41L2, XPO1, SEPTIN11, MPRIP, AP1G1, ALCAM, OPA1, SEPTIN7, DYNC1H1, SEPTIN10, SPART, CTNNB1, LTBP2

Column: jciinsight-9-179468-s106.pdf-1-MSN
Genes (44): TPM1, ILK, YWHAE, ANXA2, ITGA2, ACTN4, MYH9, EML4, FLNC, ANXA7, EHD2, EMILIN1, TUBB, MYH10, SPTBN1, AP1M1, EPS8, FN1, TUBA1A, KIF5B, CDH11, ITGB5, GPC4, AP3D1, MYOF, MME, ADD3, YWHAB, LIMA1, PPME1, ITGAV, PLEC, ITGA3, FLNA, DYNC1LI1, PALLD, AP2B1, AP2A1, FERMT2, AP2M1, FLNB, SYNJ1, CD59, CNN3

Column: jciinsight-9-179468-s106.pdf-2-KPNB1
Genes (15): CAPZA1, TMOD3, RAI14, VDAC3, ITGB1, COPA, LMO7, TLN1, AP3B1, DCTN1, VCL, CAPZB, SPTAN1, CUL4B, PDLIM7
